Paper: PMC10963263
Source: Rummagene, which extracts columns of genes from supplementary tables. Genes are given as human symbols even where the study used another organism, and not in the table's order.

Column: 41551_2023_1144_MOESM3_ESM.xlsx-Fig_5-Antigen
Genes (25): B3GAT1, CCR5, CCR6, CCR7, CD14, CD19, CD2, CD24, CD27, CD28, CD38, CD4, CD8A, CXCR3, CXCR5, ENTPD1, FAS, IL3RA, IL7R, KLRC2, KLRK1, NCAM1, NCR3, PTPRC, THBD
